Paper: PMC6192711
Source: Rummagene, which extracts columns of genes from supplementary tables. Genes are given as human symbols even where the study used another organism, and not in the table's order.

Column: NIHMS1501284-supplement-Sup_Table_5.xlsx-TableS5-Table_S5_Cell-class-specific_transcriptional_differences_between_CTRL_and_AD
Caption: AD, we identified many genes that were consistently up-regulated in AD neurons (Fig. 6F, **Table S5**)
Genes (77): AIF1, ARL8B, ASAH1, ATL1, ATP2A2, ATP8A2, BCAS1, C3, CASQ1, CCR1, CD53, CDCA7L, CEP15, CHL1, CIAO1, CISD1, CYRIA, DHX36, DLAT, DYNC1LI1, EIF2S1, ENG, ERLEC1, EXOC8, EXOSC5, FLVCR2, GMPR2, GNS, GRPEL2, HCK, HIGD1A, HPRT1, HPSE, IARS1, IMMT, KCTD20, LPAR6, LSM3, LY86, LYN, MARK1, MCFD2, MDH1, MMADHC, MOB1A, MTX3, NDUFS4, NSF, OLFM3, PANX1, PCMT1, PDHX, PIK3CG, PLP1, PRPS1, PSMA5, PSMC6, PSMD1, PYCARD, RIPK3, RLIG1, RPAP3, SEH1L, SLC30A9, SLC4A4, SLCO2B1, SPRYD3, SYP, TGFBR1, TRAPPC13, TUBG1, UCP2, VBP1, VDAC3, VTA1, YWHAH, ZNF300

Column: NIHMS1501284-supplement-Sup_Table_6.xlsx-TableS6-Table_S6_Cell-class-specific_transcriptional_differences_among_human_CNS_regions
Caption: identify binary expression differences in major cell classes among human brain regions (Fig. 7F-G, **Table S6**)
Genes (105): ABRACL, ABTB3, ADGRV1, AHNAK2, AKAP5, ANO3, BCL11A, C1orf115, C6orf141, CACNA1G, CACNG3, CADPS2, CAMK4, CDH9, CHRDL1, CHRM1, CHRNA4, CPNE4, CPNE9, DLGAP2, DRD1, ELAVL4, ENC1, EPHA4, FAM81A, FHDC1, FSTL4, GABRA5, GALNT9, GCNT4, GDA, GFRA2, GMPR, GNG2, GRIN3A, HPSE2, HTR2A, INKA2, IPCEF1, JPH1, KALRN, KCNAB1, KCNH1, KCNH5, KCNH7, KCNJ16, KCNJ3, KCNJ6, KCNK2, KCNQ5, KCNS2, KCNV1, KCTD1, KITLG, LDB2, LHX2, LMO7, LRRC2, LRRK1, MAN1A1, MCHR2, MCTP1, MEIS2, MKX, NCALD, NDST3, NETO1, NEUROD6, NGEF, OPN3, PBX3, PDE1A, PDE7B, PLCB4, PLK2, PRPS2, PTPN3, PWWP3B, RARB, RASGRP1, RFTN1, RGS8, RORB, RSPO3, RXFP1, RYR2, SATB2, SHISA6, SIDT1, SLC17A6, SLC17A7, SLC32A1, SMIM43, SORCS1, SRPX, STK32A, STRIP2, TAFA1, TAFA2, THRB, TNC, TRPC5, VAT1L, WIF1, WSCD2

Column: NIHMS1501284-supplement-Sup_Table_8.xlsx-TableS8-Unnamed_3
Caption: CNS cell classes, as well as six genes with the opposite pattern (Fig. 8B, **Table S8**)
Genes (56): ACBD7, ACSL5, ADGRE1, ANGPTL2, ARHGEF37, BBS2, BEST1, C3, CCDC25, CHDH, CNDP1, CNTNAP1, COL9A2, COLGALT2, CYB5R2, CYBRD1, DYSF, FAM222A, FBXL7, FGF2, GALNT15, GASK1B, GJC3, GLDN, GPLD1, HSD17B6, IRAG1, KBTBD6, KCNH8, KCNJ2, KCNN3, LHPP, MOAP1, NASP, P2RX7, PAPLN, PDE6B, PIEZO2, PLA2G7, PMP2, RBP7, RNASE1, SEMA3B, SLC22A15, SLC5A11, SLC9B2, SLCO1A2, SPP1, STOM, STOX1, THBS2, TMEM235, TSPAN2, UNC79, VSIG4, XRCC5
